Paper: PMC7894020 (part 1 of 2)
Gene lists read by software from the paper's tables and supplementary files (Rummagene). Names were converted to human gene symbols, whatever the organism studied; row order is not kept.

Column: CAS-112-792-s002.xlsx-Pool_1-Gene_Symbol
Caption: we compared the amount of shRNA to whole human gene from each group (Table **S1**)  Table S1  Click here for additional data file
Genes (1340): A3GALT2, AADAC, AADACL4, AARS1, AARS2, ABCA4, ABCB11, ABCF2, ABHD13, ABHD2, ACACA, ACBD6, ACSF2, ACSM5, ACTC1, ACTR2, ACY3, ADAM28, ADAM29, ADAMTS4, ADCK5, ADCY2, ADGRE1, ADGRE2, ADGRE3, ADGRF3, ADGRG4, ADGRG7, ADH6, ADNP, ADORA2A, ADPRM, ADPRS, ADRA2A, ADRB1, AFDN, AHCY, AIRE, AKAP3, AKAP6, AKAP8L, AKR1C1, ALDH1B1, AMIGO1, AMPD1, ANKFN1, ANKH, ANKRD34A, ANKRD39, ANKS3, ANKZF1, ANXA2, ANXA5, ANXA9, APCDD1L, APOA2, APOD, APOO, AQP1, ARHGAP12, ARHGEF17, ARHGEF9, ARID3C, ARL13B, ARMC3, ARMCX2, ARMS2, ARPC1B, ARRDC1, ARSI, ART5, ASB7, ASB8, ASPN, ASRGL1, ATF6B, ATF7IP2, ATOSA, ATP1B1, ATP6V1C1, ATP6V1G1, ATP8B2, ATP8B3, ATXN1, AVPR1A, B3GALT4, BAAT, BACH2, BANP, BARHL1, BARX1, BBS12, BBS2, BCAS4, BCL2, BCL2L11, BCL6, BCO1, BCR, BDH2, BEGAIN, BEND6, BEST2, BET1, BLTP3B, BMP15, BMP8B, BMX, BOLL, BPIFA1, BRAF, BRCC3, BRD10, BRD4, BRD7, BRME1, BRS3, BSN, BTBD1, BTBD16, BTN3A2, BUB1B, BUB3, C11orf68, C17orf67, C1orf226, C1orf50, C4orf33, C4orf36, C5AR1, C5AR2, C8orf33, CACNA1D, CALB1, CALD1, CAMK1D, CAMSAP3, CAPN9, CARD10, CARHSP1, CASP3, CASZ1, CAT, CBFB, CBX8, CCDC127, CCDC183, CCDC32, CCDC38, CCDC6, CCDC88A, CCIN, CCL24, CCNL2, CCT6A, CD1E, CD2, CD200R1, CD27, CD3D, CD59, CD79B, CD80, CDC25A, CDC42BPA, CDCA3, CDH16, CDH26, CDKL4, CDS1, CDSN, CDX1, CEACAM19, CEACAM3, CEBPG, CEP112, CEP20, CFAP57, CFAP69, CFAP92, CFDP1, CFL1, CGGBP1, CGRRF1, CHCT1, CHD3, CHDH, CHIT1, CHMP4A, CHODL, CHPF, CHRM3, CHRM5, CHTOP, CIMAP1A, CIROZ, CIT, CITED1, CKMT1A, CLCF1, CLCN7, CLEC16A, CLINT1, CLK1, CLK3, CLPTM1L, CLPX, CNBD1, CNGA1, CNKSR1, CNNM4, CNPY3, CNR2, CNTNAP5, COA1, COASY, COL4A1, COL4A6, COL6A1, COP1, COPE, COPS9, CORO1C, CORO2B, COX11, COX17, COX19, COX6C, CPAMD8, CPEB3, CPOX, CPXM2, CRCP, CREB1, CREM, CRH, CRIM1, CRISPLD1, CRMP1, CRP, CRX, CRYBA1, CRYM, CSAD, CSF2RA, CSF3R, CSMD1, CST2, CTNND1, CTNS, CTSF, CUBN, CUL4B, CXCL14, CXCL8, CYGB, CYLC2, CYP11B1, CYP3A4, CYP3A5, CYP4V2, DAGLA, DAP3, DAPK1, DCAF12, DCAF12L1, DCAF8, DCAF8L1, DCLRE1A, DCP2, DCST1, DDI2, DDR1, DDTL, DDX3X, DDX52, DEAF1, DEFA3, DEGS1, DEK, DGAT2L6, DHCR7, DHRSX, DHX15, DIAPH3, DIS3L, DLD, DLG1, DLK1, DLK2, DMRT1, DMRTB1, DMRTC2, DMTN, DNAAF6, DNAJB12, DNAJB4, DNAJB9, DNAJC21, DNAJC6, DNASE1L2, DPF1, DPP3, DPP4, DPP7, DPP8, DPYSL5, DRD4, DSEL, DUS4L, DUX3, DYDC2, DYRK4, DYSF, EBAG9, ECH1, EEF1B2, EFCAB6, EFEMP1, EFHD2, EGR3, EHD3, EHMT1, EIF3I, EIF4A1, ELANE, ELAVL2, ELF1, ELK1, ELOA2, ELOB, ELP2, EMC2, EMCN, EMX1, ENC1, ENOX1, EPCAM, EPHA8, EPHX4, EPN1, EPOR, EPS15, ERCC3, ERCC4, ERCC8, ERLIN1, ERRFI1, ESYT2, ETFDH, ETV4, EVC2, EVX1, EXOC3L1, EXOC7, EXOSC7, EYA4, F11R, F8, FABP12, FADS2, FAM120A, FAM120AOS, FAM135A, FAM13A, FAM149A, FAM167A, FAM181A, FAM221A, FAM3B, FAN1, FANCE, FAP, FAR2, FARSA, FARSB, FAT2, FBLN1, FBN1, FBXL17, FBXL3, FBXL8, FBXO27, FBXO34, FBXO38, FBXO45, FBXO8, FBXW2, FCHSD1, FDXR, FGF6, FHL3, FIS1, FKBP11, FKBP5, FLACC1, FLRT3, FLYWCH2, FMC1, FN1, FNBP4, FNTB, FOXO1, FRZB, FSAF1, FSCN1, FTSJ1, FUT9, FYB1, FYN, FYTTD1, FZD5, FZD8, GAA, GAB2, GABBR2, GABRR1, GALNT1, GALR3, GANC, GAP43, GAPDH, GAS2L2, GCLC, GCSH, GEMIN5, GEMIN8, GFM2, GGA2, GGA3, GHR, GHRHR, GIGYF1, GIPC2, GJA8, GK, GK2, GLOD5, GLYCTK, GNG3, GNGT2, GNL3L, GP2, GPA33, GPBP1L1, GPER1, GPR137C, GPR149, GPR150, GPR156, GPR174, GPR176, GPR183, GPR21, GPR22, GPR34, GPR39, GPR65, GPX4, GRAMD1B, GRB2, GRIN2D, GRK4, GRM4, GUCY2F, GXYLT1, H2BC15, HABP2, HACL2, HAO2, HAPLN1, HAPSTR1, HBB, HCN1, HCRTR2, HDAC3, HECTD4, HECW1, HEMK2, HERC2, HEY1, HFE, HINT3, HIP1R, HIRA, HK3, HKDC1, HLA-DOA, HMBS, HMCES, HMGXB4, HNF1B, HNF4G, HNRNPA3, HNRNPM, HNRNPUL1, HNRNPUL2, HOXD10, HOXD11, HOXD13, HOXD4, HPCA, HPN, HPR, HPRT1, HPS4, HPSE, HSCB, HSD17B12, HSD17B3, HSPA4, HSPA9, HTR3B, HTR4, HTT, HUS1, HYAL4, IAH1, IAPP, IBTK, ICAM1, ICAM2, ID2, IDI2, IFI30, IFIT1, IFITM3, IFNAR1, IFT57, IFT81, IKBKB, IKBKE, IKZF1, IKZF2, IL10RB, IL17A, IL17C, IL17RA, IL18RAP, IL23R, IL27RA, ILF3, IMP4, INHBB, INHBC, INSL3, INTS3, INTS6, IP6K2, IQGAP2, ISX, ITGA7, ITGA8, ITGB3, ITGB8, JADE1, JHY, JMY, JUN, KAT6B, KBTBD7, KCNA2, KCND1, KCNN3, KCNRG, KDELR3, KDM4C, KEAP1, KHDRBS3, KIAA1217, KIAA1586, KIF18B, KIF1C, KIF2B, KIF5C, KIF6, KLF8, KLHDC7A, KLHDC7B, KLHL2, KLHL32, KLHL40, KLK6, KLKB1, KLRG2, KPNA6, KRAS, KREMEN1, KRT1, KRT12, KRT6C, KRTAP15-1, KRTAP26-1, KRTAP4-4, KRTAP5-8, KRTAP5-9, KRTAP6-3, KRTAP9-3, L3MBTL2, LAGE3, LAMA4, LAS1L, LCE1A, LCLAT1, LCMT1, LDAF1, LEF1, LENG9, LGR4, LHX2, LIF, LRCH4, LRP10, LRRC30, LRRC55, LSG1, LSM3, LSP1, LY6H, LYPD5, LYZL4, M1AP, MAEA, MAGI2, MAGOH, MAK16, MAML3, MAP3K2, MAP3K7, MASP2, MAT1A, MAX, MBNL3, MBTPS1, MC1R, MCAM, MCOLN2, MDGA1, MEA1, MECOM, MED11, MED23, MEDAG, MEIS3, MEP1A, MET, METTL24, METTL26, METTL3, MEX3B, MEX3D, MFNG, MGRN1, MGST2, MICAL2, MINPP1, MKRN3, MLEC, MLF1, MLH3, MLLT6, MLN, MLXIPL, MMP12, MMP14, MMP28, MMP8, MMP9, MPHOSPH10, MPV17, MPV17L, MRFAP1L1, MRGPRX4, MROH6, MRPL18, MRPL48, MRPS16, MRPS30, MS4A2, MT1F, MTHFS, MTMR11, MTMR3, MTMR9, MTNR1B, MTRF1, MTRF1L, MTSS1, MUS81, MUSTN1, MYH10, MYH6, MYL11, MYL6B, MYO1B, MYO1G, N4BP2L1, NACA, NALCN, NAMPT, NAT2, NBEAL2, NCOA2, NCR1, NDE1, NDST1, NDUFA8, NDUFS4, NDUFS5, NEDD1, NEK10, NELFA, NET1, NEUROD1, NFASC, NFAT5, NFATC1, NFATC2, NFKB1, NIFK, NKIRAS1, NKRF, NKTR, NKX3-1, NKX6-1, NLRP14, NLRP4, NLRP8, NOP56, NOSIP, NOVA2, NOX3, NOX5, NPBWR1, NPHP3, NPY, NQO1, NR1I3, NR2C1, NR2F2, NR6A1, NRG4, NRL, NT5C3A, NTHL1, NTRK1, NTSR1, NUCKS1, NUDT17, NUDT22, NUP155, NUS1, NXN, NXPE4, NXT2, OCA2, OCM2, OGDHL, OIT3, OLIG2, OMA1, ONECUT2, OPN1LW, OR10A3, OR14J1, OR4K17, OSBPL9, OSGIN1, OTOP1, OTP, OTUD6A, OTUD7B, OXTR, P2RX7, P2RY1, P2RY8, PAFAH1B2, PAIP1, PAIP2, PAK1, PAM, PANX1, PAQR3, PARD3, PARVG, PAXIP1, PAXX, PBXIP1, PCDH9, PCDHA12, PCDHA13, PCDHA3, PCDHGA8, PCDHGC4, PCGF1, PCGF5, PDE1A, PDE3A, PDE7B, PDGFC, PDIA5, PDIK1L, PDX1, PELI2, PFDN5, PFKFB1, PGAM1, PGPEP1, PHF10, PHF2, PHLPP1, PHLPP2, PHRF1, PHTF1, PIK3AP1, PILRA, PINX1, PJA1, PKD1L2, PKHD1, PKLR, PKM, PLA1A, PLA2G5, PLAT, PLAU, PLCE1, PLCG2, PLEKHB2, PLEKHG4B, PLEKHG7, PLIN1, PLPP4, PLSCR2, PLXNB1, PLXNB2, PLXND1, PML, PMVK, PNCK, PNN, PNPO, PODNL1, PODXL2, POF1B, POLD1, POLR2I, POLR3G, PON1, POU1F1, POU4F1, PPA2, PPIG, PPP1R12C, PPP1R14A, PPP1R16A, PPP1R1C, PPP1R9A, PPP2CB, PPP2R3A, PPP2R5E, PPP3R2, PPWD1, PRAMEF13, PRC1, PRDM8, PRKAG3, PRKN, PRPF19, PRPS2, PRR27, PRRG2, PRRG3, PRRT1, PRRT2, PRSS36, PRSS8, PSD, PSEN2, PSG11, PSMB3, PSMB4, PSMD12, PSME4, PSMG3, PTAFR, PTCD3, PTCHD4, PTGDR, PTN, PTP4A3, PTPN12, PTPRJ, PTRH1, PTTG1, PXDN, QPCT, QTRT2, RAB11FIP4, RAB20, RAB33B, RAB3A, RAB40A, RAB40B, RAB40C, RAB6A, RABL2A, RAD9A, RAI1, RALGAPA1, RALGPS1, RANBP9, RAP1GDS1, RAP2B, RARG, RARRES1, RASL11A, RASSF5, RBBP4, RBBP6, RBL1, RBM15B, RBM24, RBM46, RBM47, RBX1, RCC1L, REG3A, RFPL2, RFX5, RFXAP, RGL1, RGS1, RGS18, RGS4, RGS7, RHBDL2, RHEBL1, RHEX, RIC8B, RILP, RIMOC1, RING1, RINT1, RNASE2, RNASEL, RND1, RNF111, RNF112, RNF123, RNF130, RNF14, RNF148, RNF185, RNF186, RNF217, RNF39, RNF8, RO60, ROBO4, RP2, RP9, RPE65, RPL28, RPL39L, RPL3L, RPRD1B, RPS14, RPS6KA5, RRAS2, RRP8, RSAD2, RSPRY1, RUFY1, RWDD4, RYBP, RYR3, S1PR4, SAC3D1, SAE1, SAMD13, SAMD15, SAMD3, SASH1, SATL1, SCARA5, SCARF1, SCGB1D1, SCN11A, SCOC, SCPEP1, SCRN2, SCTR, SCUBE3, SCYL2, SEC14L3, SEC16A, SEC22A, SEC22B, SELENOM, SELENOW, SELPLG, SEMA6D, SERGEF, SERPINA1, SERPINA10, SERPINA4, SERPINB13, SERPIND1, SERTAD1, SF3A1, SF3A3, SFRP1, SFRP5, SFTPC, SGK3, SGMS2, SGPP2, SH2D1A, SH2D1B, SH3BGR, SH3BP4, SH3GL3, SHLD1, SIGLEC15, SIT1, SLC12A2, SLC16A11, SLC24A2, SLC25A12, SLC25A16, SLC25A25, SLC25A44, SLC25A5, SLC35A3, SLC35A5, SLC35C1, SLC35F1, SLC35F2, SLC35F3, SLC35G1, SLC39A10, SLC44A3, SLC4A2, SLC4A5, SLC5A2, SLC67A2, SLC68A1, SLC6A19, SLC7A11, SLC8A2, SLC9D1, SLCO1B1, SLCO1B3-SLCO1B7, SLF2, SLITRK4, SMARCC1, SMARCD2, SMC1A, SMCO4, SMCP, SMIM19, SMO, SMYD3, SNCG, SNRNP200, SNTN, SNUPN, SNW1, SNX20, SNX3, SNX6, SNX8, SOAT2, SP4, SPACDR, SPAG5, SPATA32, SPATA33, SPATA7, SPCS2, SPEM1, SPG7, SPIC, SPINK6, SPIRE1, SPMIP10, SPMIP9, SPRYD3, SPTLC1, SRP72, SRPK1, SRSF8, SSPN, SSR4, SSU72, SSX1, ST6GALNAC2, ST7L, STAP2, STAT4, STAT6, STEAP1, STK24, STK33, STK38, STK39, STN1, STOML2, STS, STX19, STX5, STXBP2, STXBP6, SUB1, SUN2, SURF2, SYCE1, SYN1, SYNE2, SYNGR2, SYPL2, SYT4, SZRD1, TAB3, TACC1, TACR1, TACR3, TAF1D, TAFA5, TAOK1, TARS1, TAS2R13, TAS2R39, TAS2R5, TBC1D31, TBC1D4, TBX15, TCEAL9, TCEANC2, TECR, TEKT3, TEKT4, TET1, TEX10, TEX264, TFAP2A, TFCP2L1, TFDP1, TGFBR3, THADA, THAP12, THEM4, THEMIS, THNSL2, THOC2, THTPA, THUMPD1, TIAM2, TIMM8A, TKT, TLE4, TLK2, TLL1, TLX1, TMA7, TMC7, TMC8, TMCO4, TMCO6, TMED2, TMEFF2, TMEM132B, TMEM182, TMEM198, TMEM217, TMEM229B, TMEM236, TMEM39A, TMEM63B, TMEM81, TMEM86B, TMPRSS11E, TMPRSS9, TMTC2, TNFSF14, TNFSF4, TNK1, TNRC6A, TOGARAM2, TOMM70, TONSL, TOR4A, TP63, TPO, TPRG1L, TPSAB1, TRAPPC13, TREML1, TRIB1, TRIM15, TRIM21, TRIM24, TRIM27, TRIM35, TRIM52, TRIM68, TRIM71, TRMT5, TRNT1, TRPC1, TRPM6, TRPV5, TSC2, TSG101, TSN, TSPAN31, TSPAN4, TSSC4, TSSK2, TTC16, TTC17, TTC3, TTF1, TTLL13, TTLL6, TUBGCP6, TXNDC2, TXNL1, TYRP1, U2SURP, UBA2, UBD, UBE2I, UBE2J1, UBE2M, UBE2T, UBE2V1, UBE3C, UBXN2A, UBXN2B, UCK2, UFC1, ULBP1, UMOD, UNC45A, URGCP, USP13, USP16, USP17L2, USP22, USP28, USP35, USP36, USP44, USP47, USP6, USP9X, UST, UTS2B, VAV1, VAV2, VCPIP1, VGLL3, VIP, VIPR2, VMP1, VN1R5, VNN2, VPREB1, VPREB3, VPS28, VPS33A, VPS8, VRK1, VXN, WASF1, WASL, WDFY1, WDR12, WDR25, WDR26, WDR4, WDR41, WDR59, WDR5B, WFDC5, WNT10A, WNT8B, WSCD1, WTAP, XKR9, XPA, XPNPEP2, XPR1, XRN2, YARS2, YIPF2, YRDC, YY1AP1, ZBTB7B, ZC2HC1C, ZC3H12A, ZC3H13, ZCCHC7, ZDHHC13, ZFYVE21, ZIM3, ZMAT5, ZMYM2, ZNF10, ZNF101, ZNF157, ZNF20, ZNF202, ZNF205, ZNF214, ZNF225, ZNF275, ZNF311, ZNF394, ZNF425, ZNF462, ZNF468, ZNF473, ZNF583, ZNF585B, ZNF586, ZNF669, ZNF71, ZNF711, ZNF766, ZNF77, ZNF782, ZNF835, ZNRD2, ZSCAN23, ZSCAN32, ZSWIM8, ZWINT

Column: CAS-112-792-s002.xlsx-Pool_2-Gene_Symbol
Caption: we compared the amount of shRNA to whole human gene from each group (Table **S1**)  Table S1  Click here for additional data file
Genes (2292): A2M, AAAS, ABCA3, ABCA4, ABCA6, ABCB5, ABCB9, ABCC1, ABCC11, ABCC2, ABCD3, ABLIM3, ABO, ABRA, ABRAXAS2, ABTB2, ACACB, ACAD10, ACBD5, ACOX1, ACR, ACSL3, ACSL6, ACSM2A, ACSM3, ACTMAP, ACTN1, ACTN2, ACTR5, ACTRT3, ADAM12, ADAM22, ADAM8, ADAMTS1, ADCY1, ADCY6, ADGRL1, ADH1B, ADH4, ADH5, ADI1, ADIPOQ, ADRA1D, AFG2A, AFG3L2, AGAP1, AGO3, AGTR2, AGXT, AHCTF1, AHSA1, AIDA, AIG1, AIMP1, AKAP12, AKAP7, AKAP8L, ALDH1A3, ALDH2, ALDH3A1, ALDH3A2, ALDOB, ALG3, ALK, ALKBH3, ALLC, ALOX15, ALS2, ALX4, AMDHD2, AMELY, AMER1, AMER3, AMN, AMPD2, AMPD3, AMTN, AMY2A, ANAPC4, ANAPC5, ANK2, ANKAR, ANKRD13A, ANKRD28, ANKRD34A, ANKRD34B, ANKRD36B, ANKRD50, ANKRD55, ANKS1B, ANP32B, ANXA6, AOAH, AP3B1, AP3B2, AP3S1, AP4B1, APAF1, APH1B, APOA2, APOBEC4, APOC2, APOL3, APOL4, APPBP2, AQR, ARAP2, AREL1, ARFGAP2, ARFGEF1, ARHGEF10, ARHGEF3, ARHGEF9, ARID1B, ARID2, ARID3A, ARID4A, ARID4B, ARIH2, ARL14, ARL3, ARMS2, ARRB2, ARSB, ASAP3, ASCC3, ASF1A, ASGR1, ASH1L, ASIC5, ASMTL, ASPN, ASTE1, ATG14, ATG7, ATL1, ATOH8, ATP10A, ATP13A1, ATP2B2, ATP5F1A, ATP5F1B, ATP5MC2, ATP5PD, ATP5PO, ATP6AP2, ATP6V0A2, ATP6V1C1, ATPAF2, ATXN7, ATXN7L2, AVEN, AWAT1, AXDND1, AZGP1, B3GAT1, B3GLCT, B3GNT7, B9D1, BABAM2, BACH1, BACH2, BAG2, BAG6, BAHCC1, BATF2, BAX, BBS1, BBS10, BBS5, BBS7, BCAP31, BCAS1, BCL11B, BCL2L12, BCS1L, BEGAIN, BEND5, BEND6, BEND7, BEST2, BEX4, BHLHE22, BHMT2, BICDL1, BLM, BMP2K, BMPER, BMX, BPTF, BRAP, BRCC3, BRICD5, BRINP3, BROX, BRPF1, BRS3, BTBD1, BTBD16, BTBD8, BTBD9, BTF3L4, BTNL2, BTNL3, BYSL, C11orf52, C11orf65, C11orf87, C12orf43, C12orf57, C19orf53, C1QBP, C1QL3, C1orf105, C22orf39, C2CD2L, C2CD4B, C3orf22, C5orf46, C6, C8A, C8orf74, CA12, CA3, CA5A, CA9, CABP5, CABP7, CALCR, CALHM1, CAMK2G, CAMK4, CAMKV, CAMLG, CAMSAP2, CAPG, CAPN10, CAPN3, CAPSL, CAPZA1, CARMIL1, CARS1, CASK, CASP4, CASQ2, CATSPERE, CAV3, CBLC, CBLL1, CBX1, CCDC106, CCDC110, CCDC144A, CCDC149, CCDC17, CCDC181, CCDC28A, CCDC60, CCDC63, CCDC68, CCDC70, CCDC77, CCDC82, CCDC88B, CCDC93, CCHCR1, CCL17, CCL22, CCNA2, CCNB1IP1, CCNI, CCNK, CCNL2, CCNO, CCNT2, CCT2, CCT4, CD2, CD209, CD22, CD37, CD38, CD53, CD74, CDAN1, CDC20, CDC25B, CDC26, CDC42BPB, CDC42BPG, CDC42EP2, CDC42EP3, CDC5L, CDCA4, CDCA7L, CDH12, CDH23, CDH6, CDH7, CDHR1, CDHR4, CDK15, CDK6, CDRT4, CEBPA, CEBPZ, CELF5, CELSR2, CEP112, CEP120, CEP128, CEP152, CEP192, CEP350, CEP43, CEP44, CEP55, CERCAM, CERS5, CERT1, CES1, CETP, CFAP47, CFAP69, CFAP74, CFD, CGA, CHAD, CHAF1B, CHAMP1, CHCHD1, CHCHD7, CHGB, CHLSN, CHML, CHMP4A, CHRNA2, CHST5, CHST7, CHURC1, CIAO1, CIAO3, CIDEB, CIMAP1A, CIMAP1C, CIP2A, CIPC, CIROZ, CISH, CIT, CLASP1, CLCN3, CLDN1, CLDND1, CLEC11A, CLEC12A, CLEC12B, CLEC1A, CLEC4A, CLIP2, CLIP3, CLMN, CLN5, CLNS1A, CLOCK, CLP1, CLPB, CLPS, CLTC, CLTCL1, CLUL1, CLVS1, CNIH4, CNKSR1, CNKSR3, CNMD, CNN3, CNNM2, CNOT12, CNOT4, CNOT6L, CNOT8, CNTFR, CNTN5, CNTNAP4, COG3, COG5, COG8, COL3A1, COL5A2, COL6A5, COL8A1, COLEC10, COLEC11, COLEC12, COMMD6, COPS5, COPZ2, COQ8A, CORO1C, COX4I1, COX5A, COX6A1, COX6B1, COX7B2, COXFA4L3, CPEB3, CPEB4, CPLX1, CPLX3, CPNE1, CPNE4, CPNE5, CPO, CPSF6, CRACD, CREB3L2, CREG2, CRELD2, CRIP1, CRIPTO, CRLF1, CRP, CRTC2, CSDE1, CSF1R, CSHL1, CSPP1, CSRNP3, CST6, CSTF2, CT83, CTAGE1, CTBP2, CTCF, CTIF, CTNNA1, CTNNA2, CTSH, CTTNBP2, CTU2, CTXN1, CUL3, CUL5, CXCR2, CYBRD1, CYFIP2, CYP17A1, CYP20A1, CYP24A1, CYP2C19, CYSLTR2, CYTH2, CYTH4, CYTIP, CYYR1, DAB2IP, DACH2, DAG1, DAO, DAOA, DAP, DAPK2, DAPP1, DARS1, DARS2, DBT, DCAF10, DCAF8, DCAF8L1, DCLK3, DCTN1, DCTN3, DCTN6, DCX, DDI2, DDX20, DDX39A, DDX3Y, DDX4, DDX43, DEF8, DEFA3, DEFB126, DEFB132, DEGS2, DELE1, DENND1B, DENND2A, DENND5A, DEPTOR, DESI2, DEUP1, DGAT2L6, DHDDS, DHFR2, DHODH, DHRS7, DHX30, DHX34, DHX38, DHX40, DIPK2B, DIXDC1, DLEC1, DLGAP2, DLL1, DLX4, DMAC2L, DMC1, DMRT2, DNAAF5, DNAH7, DNAI2, DNAI3, DNAJB1, DNAJC10, DNAJC27, DNAJC5B, DNAJC8, DNASE1, DNASE1L3, DNHD1, DNM1L, DNMT3A, DNTTIP2, DOC2B, DOCK2, DOCK4, DOCK6, DOK5, DOLK, DONSON, DPEP1, DPF1, DPF2, DPH6, DPH7, DPM3, DPPA5, DPY19L3, DPY19L4, DRC1, DSC2, DSCAML1, DSE, DTL, DTX2, DUSP3, DUSP9, DUXA, DVL3, DYM, DYNC1LI1, DYNLT2, DYNLT2B, EBF1, EBF4, ECRG4, EDC4, EDIL3, EED, EEF1A1, EFCAB12, EFCAB3, EFHC2, EFNA1, EFNA3, EFNA4, EFNB2, EFR3A, EFR3B, EGF, EGFLAM, EGR2, EHBP1, EHD2, EIF2B1, EIF2B5, EIF4A3, EIF4E, EIF4ENIF1, EIF4G3, EIF5, ELF5, ELL, ELL3, ELMO3, ELP2, ELP4, EMC3, EMC6, EMCN, EME1, EN1, ENAM, ENDOD1, ENOPH1, ENOSF1, ENTPD7, EOLA1, EPB41L1, EPB41L4B, EPB41L5, EPB42, EPHA2, EPHX3, EPHX4, EPYC, ERG, ERICH3, ERN2, ESRP2, ESRRG, ESS2, ETFB, ETFRF1, ETV5, ETV6, EVA1A, EVI2B, EWSR1, EXOC1, EXOSC1, EXOSC3, EXOSC7, EXOSC8, EXOSC9, EYA3, EZR, FAAH2, FABP6, FAM107A, FAM120AOS, FAM124A, FAM133B, FAM13C, FAM170A, FAM171B, FAM20C, FAM221B, FAM222B, FAM227B, FAM234A, FAM3B, FAM3C, FAM43A, FAM47A, FAM81A, FANCM, FASLG, FASTKD3, FBH1, FBLN1, FBXL17, FBXO17, FBXO21, FBXO25, FBXO46, FBXO9, FCHSD2, FCN1, FCRL2, FDFT1, FECH, FEM1A, FEM1B, FERD3L, FERMT1, FEZ1, FEZ2, FEZF2, FGB, FGD1, FGF10, FGF5, FGF8, FIG4, FIRRM, FKBP14, FKBP15, FKBP1B, FKBP9, FLACC1, FLI1, FLNC, FLOT1, FLRT1, FMNL3, FMO1, FMO3, FMO5, FNDC4, FNIP1, FNIP2, FOXF1, FOXH1, FOXI1, FOXI3, FOXJ3, FOXN3, FOXO1, FOXP2, FOXQ1, FOXS1, FRG1, FRMPD4, FSCN1, FSD2, FSTL4, FSTL5, FUCA1, FUCA2, FYB2, FYN, GABARAPL1, GABPB1, GABRD, GALNS, GALNT1, GALNT10, GALNT16, GALNT8, GALNTL5, GALT, GAPDH, GAPVD1, GARNL3, GAS7, GATAD2B, GATC, GBA1, GBP3, GCH1, GCHFR, GDF2, GEMIN6, GEN1, GFI1B, GFPT2, GHSR, GIMAP2, GIPC3, GIT1, GJA4, GLB1L, GLDN, GLI2, GLIPR1L2, GLOD4, GLRB, GMPPA, GMPR, GNA15, GNB1L, GNB4, GNB5, GNG7, GNGT1, GNLY, GNMT, GNPDA1, GNPDA2, GNPNAT1, GNPTAB, GOLGA5, GOLGA8A, GOLM2, GORASP2, GOSR1, GOT1, GP2, GP5, GPBP1, GPC5, GPD1, GPR132, GPR171, GPR180, GPR34, GPR78, GPRASP3, GPX5, GRAMD1C, GRB14, GRHL3, GRIK2, GRIPAP1, GRK4, GRP, GRPEL1, GSDMD, GSE1, GSG1, GSTM4, GTF3C5, GTSF1L, GUCA1B, GUCY1A1, GUCY2D, GYG2, GYPA, GYS1, GZMB, GZMM, H1-0, H1-6, H2BC18, H3C2, HABP2, HACD4, HACL1, HAO1, HAP1, HAPLN4, HARS1, HAS3, HASPIN, HAUS8, HAVCR1, HAVCR2, HCN1, HCRT, HDDC3, HDHD2, HECTD4, HELZ, HELZ2, HEPH, HEPHL1, HERC2, HERC6, HERPUD1, HERPUD2, HES4, HES5, HEXD, HGS, HHAT, HHIPL2, HIGD2A, HILPDA, HINT2, HIRIP3, HIVEP3, HLF, HMBOX1, HMX1, HNRNPA0, HNRNPF, HNRNPH3, HNRNPM, HNRNPR, HOMER3, HOXB2, HOXB4, HOXC10, HOXC12, HOXC4, HOXD11, HOXD9, HPCA, HROB, HS1BP3, HS3ST4, HSD17B1, HSD17B2, HSD17B4, HSD3B2, HSFX1, HSPG2, HTN1, HTR4, HUNK, HUS1, HUWE1, HYOU1, IBTK, ICA1, IDH1, IDI1, IFNA17, IFNA6, IFNB1, IFNGR1, IFNL3, IFRD1, IFT172, IFT22, IFT46, IGBP1, IGDCC4, IGF2BP3, IGFBP3, IGFBPL1, IGFL2, IGSF3, IL12B, IL12RB1, IL17RE, IL1B, IL1R1, IL1R2, IL2, IL20RB, IL2RB, IL36R, IL36RN, IL5, IL9, ILDR1, ILF3, ILK, IMMP1L, IMP4, IMPG1, IMPG2, INCENP, ING3, ING4, INHBE, INMT, INO80D, INPP5F, INSIG2, INTS10, INTS13, INTS6L, INTS7, IQCC, IQUB, IRAK2, IRGQ, IRS1, IRS4, IRX4, IRX6, ISCA1, ITCH, ITGA11, ITGA6, ITGAL, ITIH2, ITIH3, ITIH4, ITPA, ITPKC, ITPRID1, ITPRIPL1, IZUMO4, JAG2, JAKMIP1, JAM3, JAZF1, JHY, JOSD1, JRKL, JUND, KANSL1L, KASH5, KATNA1, KBTBD12, KCNA10, KCNA2, KCNA7, KCNE2, KCNG1, KCNIP2, KCNIP4, KCNJ16, KCNK1, KCNK4, KCNMB2, KCTD10, KCTD11, KCTD8, KDM2A, KEAP1, KERA, KHDC3L, KHDC4, KIAA0319L, KIAA0586, KIAA1191, KIAA1549, KIF18A, KIF1C, KIF2B, KIF3C, KIRREL3, KISS1, KITLG, KL, KLC4, KLF12, KLF15, KLF3, KLHDC2, KLHL18, KLHL24, KLHL27, KLHL31, KLHL4, KLHL40, KLHL42, KLHL8, KLK6, KLRG1, KLRG2, KLRK1, KNTC1, KPNA3, KRABD3, KRABD4, KRT1, KRT12, KRT19, KRT32, KRT34, KRT6A, KRT78, KRT79, KRT8, KRT81, KRTAP19-5, KRTAP21-1, KRTAP3-1, KRTDAP, KSR1, KY, KYAT3, L1CAM, LAIR2, LAMA1, LANCL3, LAPTM4A, LAT, LATS1, LBP, LCE1C, LCE3E, LCK, LCMT1, LCN2, LCORL, LECT2, LENG1, LEO1, LEP, LGALS3, LGI3, LGR6, LHX3, LIN54, LIPA, LIPF, LIPN, LIX1, LKAAEAR1, LMBR1, LMBR1L, LMO2, LPCAT2, LRCH2, LRCH4, LRFN3, LRIG1, LRIT1, LRP8, LRRC1, LRRC14, LRRC2, LRRC23, LRRC41, LRRC45, LRRC46, LRRC57, LRRC61, LRRC66, LRRC71, LRRC74A, LRRN2, LRRN3, LSM11, LSM12, LSM7, LSM8, LTBR, LUC7L3, LUZP1, LUZP2, LVRN, LXN, LY6G6D, LYNX1, LYPD6B, LYPLA1, LYPLA2, LYST, LYVE1, LYZ, LZTS2, M6PR, MAB21L3, MAD2L1BP, MAEL, MAG, MAGEB18, MAGEB3, MAGEE1, MAGOH, MAGOHB, MAGT1, MAMDC4, MAN2B1, MANBAL, MAP1LC3C, MAP2K2, MAP3K2, MAP3K8, MAP4K4, MAP6, MAPK13, MAPK1IP1L, MAPK8IP2, MARF1, MARVELD2, MAT1A, MAZ, MBL2, MBNL1, MBNL3, MBOAT1, MBOAT7, MCC, MCF2L2, MCFD2, MCM8, MCU, MDC1, MDH1, MDP1, ME2, MEAF6, MEAK7, MECR, MED13, MED14, MED20, MED22, MED25, MED6, MED7, MEGF10, MEGF9, MEIS1, MEN1, MEP1B, MESD, METTL15, METTL2B, METTL6, MGAT4A, MGST2, MICA, MICAL3, MICALL2, MICOS13, MID1IP1, MIEF2, MIF4GD, MINDY2, MKNK2, MKRN1, MLLT1, MLLT3, MLST8, MLYCD, MMD, MMP2, MN1, MND1, MNDA, MOB3B, MOB3C, MOCS3, MON1A, MON1B, MORF4L2, MOV10, MPC2, MPHOSPH9, MPL, MPST, MPZL1, MRGPRX3, MRPL10, MRPL12, MRPL17, MRPL20, MRPL22, MRPL41, MRPL51, MRPL57, MRPS11, MRPS16, MRPS17, MRPS18A, MRPS18C, MRPS7, MRPS9, MRTFB, MS4A1, MS4A5, MSC, MSI2, MSL3, MSMO1, MTA2, MTARC2, MTFMT, MTG2, MTM1, MTMR2, MTPAP, MTUS1, MTX2, MUC16, MUC17, MUC2, MYBPC1, MYCBP, MYH9, MYL10, MYO1H, MYO3A, MYO5A, MYO9A, MYOF, MYOM1, MYOM3, MYOZ2, NAA30, NACC2, NADK2, NAGPA, NAMPT, NANOG, NANP, NAP1L1, NAPG, NAPRT, NASP, NAT2, NAV3, NBPF3, NCALD, NCBP1, NCBP2, NCBP3, NCF4, NCS1, NDUFA10, NDUFB8, NDUFC1, NDUFV3, NEBL, NEK2, NEMF, NETO1, NEU4, NEURL1, NEUROG2, NEUROG3, NEXN, NFATC2IP, NFE2, NFE2L1, NFKBIA, NFKBIZ, NFYA, NHP2, NHS, NIF3L1, NIFK, NINJ1, NIPAL1, NIPSNAP2, NIPSNAP3B, NKAP, NKAPL, NKD2, NKIRAS1, NKX3-2, NKX6-1, NLGN3, NLGN4X, NLRP1, NMB, NMI, NMT2, NNMT, NNT, NOBOX, NOD1, NOL11, NOM1, NOS2, NOTCH4, NOVA2, NOX1, NOX5, NOXA1, NPAS4, NPBWR2, NPHP3, NPHP4, NPNT, NPPB, NPTXR, NQO1, NR2F2, NR4A3, NR5A1, NRCAM, NRIP1, NRSN1, NRSN2, NRXN2, NRXN3, NSMCE3, NSMF, NSUN3, NTF3, NTN1, NTPCR, NTRK1, NUBP2, NUF2, NUMA1, NUMB, NUP133, NUP155, NUP188, NUP42, NUP43, NUP54, NUTM2G, NXPE4, OBP2B, OBSCN, OCIAD1, ODF4, OGA, OGFRL1, OLA1, OOEP, OPRL1, OPTC, OR10H3, OR1A1, OR5B3, OR5V1, OR6T1, OR6Y1, OR8B4, OR8K1, OR9G4, OSBP, OSBP2, OSTC, OSTF1, OTOP1, OTOP2, OTUD4, OTULINL, OVGP1, OXA1L, OXER1, OXR1, P2RY4, P3H4, PACC1, PADI4, PAGE1, PAGR1, PAK1IP1, PAK5, PALLD, PALS1, PANK2, PARP1, PARP10, PARPBP, PASK, PATE2, PAX1, PAXIP1, PBX2, PCBD1, PCBP4, PCDH11Y, PCDH7, PCDHA11, PCDHA6, PCDHAC2, PCDHB1, PCDHGA1, PCDHGA7, PCDHGB3, PCM1, PCNX3, PCOLCE2, PCP4, PCYOX1, PCYT1A, PDE4B, PDE7A, PDE9A, PDIA4, PDILT, PDRG1, PECR, PEDS1, PEX11A, PEX11G, PFKFB2, PFKM, PGAM4, PGAP1, PGS1, PHB2, PHKG1, PHLDA3, PHOX2B, PI4K2A, PI4KA, PID1, PIGS, PIGV, PIGY, PIK3AP1, PIK3IP1, PIK3R5, PIKFYVE, PILRA, PIM3, PIN1, PIP4K2B, PITPNA, PIWIL1, PKNOX1, PLA2G3, PLA2G4A, PLA2G7, PLAAT5, PLAC1, PLAC8L1, PLCB1, PLCB4, PLCD3, PLCE1, PLCH1, PLD5, PLEC, PLEK, PLEKHA1, PLEKHA7, PLEKHF1, PLEKHG3, PLEKHH1, PLEKHO2, PLRG1, PLSCR2, PMEPA1, PNLIPRP1, PNMA3, PNPLA8, PNPT1, POC5, POLA2, POLE, POLR1E, POLR2J3, POLR2K, POLR3GL, PON2, POP1, POP7, POPDC2, POU2F3, POU3F2, PPA2, PPARA, PPARG, PPFIBP1, PPHLN1, PPL, PPP1R13L, PPP1R16A, PPP6R3, PPRC1, PPY, PRAG1, PRB1, PRDM2, PRDM4, PRDX4, PRG3, PRKCQ, PRKRIP1, PRMT3, PRMT8, PROM1, PROS1, PROX1, PROZ, PRPF19, PRPF4, PRR13, PRR15L, PRRG1, PRSS2, PRSS22, PRTFDC1, PRTG, PRUNE2, PSENEN, PSG1, PSG9, PSMC5, PSMD1, PSMD14, PSMD7, PSMD8, PSME1, PSME3IP1, PSTPIP2, PTAR1, PTCD3, PTCHD4, PTDSS1, PTER, PTGES3, PTH, PTK2B, PTPN1, PTPN3, PTPN4, PTPN9, PTPRK, PTTG2, PUDP, PVR, PWWP3B, PXK, PYCR3, PYGL, QRICH1, QRICH2, RAB25, RAB28, RAB35, RAB37, RAB3B, RAB3GAP2, RAB40A, RAB5A, RAB5C, RABGAP1, RABGEF1, RABGGTA, RABL2A, RABL3, RAD21, RAD50, RAD54B, RAET1L, RALGDS, RALYL, RAMP2, RANBP10, RANBP17, RAP2B, RAP2C, RAPGEF1, RAPGEF5, RASA1, RASAL2, RASGEF1A, RASGRF1, RASGRP2, RASGRP4, RASL10A, RASL11B, RASSF8, RB1, RBBP7, RBFOX1, RBFOX2, RBIS, RBKS, RBL1, RBM10, RBM3, RBM38, RCL1, RCSD1, RDH10, REC8, RECQL5, REEP3, REG1B, RELL1, RELL2, REM1, RESF1, REV1, RFC5, RFNG, RFTN2, RFX7, RFXANK, RGCC, RGL2, RGMB, RGS10, RGS14, RGS18, RGS7, RHBDD1, RHEBL1, RHO, RHOA, RHOBTB1, RHOF, RHOH, RICTOR, RILPL2, RIMS1, RING1, RIPK2, RIPPLY3, RMDN3, RNASE3, RNASEH2B, RNASEH2C, RNASEK, RNF148, RNF152, RNF214, RNF44, RNMT, RO60, RORC, RP9, RPA3, RPE65, RPIA, RPL27A, RPL32, RPL37, RPL4, RPL9, RPRD2, RPRM, RPS15, RPS4X, RPS4Y1, RPS6KL1, RRAGB, RRAS2, RRBP1, RRP15, RRP7A, RRP8, RSAD1, RSBN1, RSPH1, RSPH6A, RSPO2, RSRP1, RTCB, RTKN, RTL6, RTN4IP1, RTN4R, RTTN, RUBCN, RUNDC1, RUNDC3A, RUNX3, RYR3, S100A2, S100A9, SAA2, SACK1C, SACK1F, SAFB2, SAMD5, SAMD7, SAMD9L, SAP30, SASH1, SATB1, SAXO1, SAXO2, SAXO6, SBF2, SCAF11, SCAMP3, SCAMP4, SCAP, SCAPER, SCARB2, SCLT1, SCML1, SCN3A, SCRN1, SCRT2, SCYL2, SCYL3, SDF4, SDSL, SEC23B, SECTM1, SEL1L2, SELENOK, SEMA3D, SEMA4C, SEMA5B, SEMA6B, SEMA7A, SEMG1, SENP7, SEPHS1, SERINC1, SERINC3, SERPINB12, SERPINB8, SERPINB9, SERPINF2, SERTAD4, SETD9, SETDB1, SETX, SEZ6L, SFSWAP, SGCD, SGK2, SGSM1, SGTB, SH2B1, SH2B3, SH2D6, SH3BP2, SH3BP5, SH3YL1, SHC1, SHISA2, SHKBP1, SHQ1, SIAE, SIPA1, SIX6, SKI, SLAMF7, SLC12A3, SLC12A4, SLC13A2, SLC17A3, SLC18A1, SLC18A2, SLC22A11, SLC22A12, SLC25A10, SLC25A13, SLC25A21, SLC25A42, SLC25A53, SLC26A1, SLC26A8, SLC27A2, SLC27A6, SLC2A8, SLC30A5, SLC30A6, SLC30A9, SLC35B3, SLC35B4, SLC35E4, SLC35F5, SLC36A1, SLC38A3, SLC39A8, SLC41A2, SLC43A1, SLC44A5, SLC46A2, SLC46A3, SLC6A1, SLC7A13, SLC7A14, SLC8A3, SLC9A4, SLC9C2, SLCO1A2, SLIT2, SLIT3, SLITRK6, SLMAP, SLURP1, SMAD3, SMARCA5, SMARCD1, SMC4, SMIM12, SMNDC1, SMPDL3B, SMU1, SMURF1, SMYD4, SNAI1, SNCA, SNF8, SNPH, SNRNP25, SNRPA, SNRPD3, SNTB1, SNW1, SNX11, SNX13, SNX30, SNX31, SOCS7, SOS1, SOWAHA, SOX17, SOX6, SP110, SP140L, SPANXN4, SPARC, SPATA31G1, SPATA33, SPATA7, SPATS2, SPDL1, SPDYE1, SPECC1L, SPEF1, SPHK2, SPIDR, SPIN4, SPNS3, SPOPL, SPRED3, SPRN, SPRR1B, SPRR2A, SPRR2F, SPRR4, SPRY4, SPSB2, SPTBN1, SQOR, SRARP, SRCIN1, SRFBP1, SRP54, SRPK2, SRSF1, SRSF3, SRSF6, SRSF7, SSBP1, SSBP3, SSR1, SSTR2, SSX1, SSX5, ST13, ST18, ST6GALNAC1, ST6GALNAC5, ST7L, STAR, STARD4, STAT3, STAT4, STATH, STIP1, STK11, STK40, STMN1, STOM, STRADB, STT3B, STX11, STX12, STX17, STXBP2, SUDS3, SUFU, SUGT1, SULT1C4, SUOX, SUPV3L1, SURF4, SV2C, SWAP70, SYCE1, SYCP3, SYF2, SYK, SYN1, SYNCRIP, SYNE2, SYNJ2, SYS1, SYT2, SYT5, SYT7, SYTL5, TAB2, TAB3, TAC4, TACC3, TADA1, TAF10, TAF12, TAF13, TAGLN, TAP1, TAPT1, TARBP1, TAS1R1, TAS1R2, TAS2R13, TAS2R19, TAS2R38, TAS2R40, TAS2R60, TAS2R9, TATDN3, TAX1BP1, TBC1D10C, TBC1D15, TBC1D23, TBC1D28, TBC1D9, TBL1X, TBX15, TCF21, TCF23, TCF7L2, TCIRG1, TCOF1, TCP11L2, TCTN1, TDRD1, TDRD3, TEAD2, TEAD3, TENM1, TEP1, TESK2, TET1, TEX35, TEX55, TFAP2C, TFB1M, TFB2M, TG, TGFBR3, TGIF2LX, THADA, THAP2, THAP3, THAP5, THAP6, THBS2, THG1L, THOC5, THOC6, THTPA, TIAL1, TIAM1, TIGD2, TIMM10B, TIMM23, TJP2, TKFC, TLE2, TLK1, TLR1, TLR5, TM4SF4, TMC5, TMC7, TMED6, TMEM106B, TMEM11, TMEM125, TMEM127, TMEM128, TMEM143, TMEM161B, TMEM164, TMEM168, TMEM179, TMEM184A, TMEM208, TMEM229B, TMEM234, TMEM266, TMEM267, TMEM38A, TMEM38B, TMEM39A, TMEM52B, TMEM62, TMEM64, TMEM65, TMEM89, TMOD4, TMPRSS11F, TMX3, TMX4, TNFAIP2, TNFRSF13C, TNFSF11, TNFSF13B, TNFSF9, TNIP3, TNMD, TNN, TNNT2, TNP1, TNR, TNRC6A, TOB1, TOR1B, TP53AIP1, TP53RK, TP63, TPBG, TPK1, TPM3, TPR, TPSAB1, TRA2A, TRA2B, TRAF7, TRAIP, TRAK1, TRAPPC11, TRAPPC6B, TRAPPC8, TRIM48, TRIM6, TRIM62, TRIM72, TRMT10C, TRMT2A, TRMT2B, TRMT6, TROAP, TRRAP, TSC1, TSEN2, TSEN34, TSEN54, TSGA13, TSHZ1, TSLIG3C, TSPAN14, TSPAN15, TSPAN2, TSPAN33, TSPYL4, TSR2, TTBK1, TTC16, TTC17, TTC6, TTC7B, TTLL10, TTLL11, TTLL2, TTLL4, TTLL8, TUBA3E, TUBB4B, TUBG1, TUFM, TUT7, TWF1, TXNDC17, TYMP, TYSND1, TYW5, U2AF1L4, U2SURP, UBAC2, UBC, UBE2D2, UBE2J2, UBE2V1, UBE3A, UBE3D, UBQLN2, UBR7, UBTD1, UBXN2B, UBXN4, UBXN8, UCHL3, UCP1, UGT1A10, UGT2B28, UGT3A1, ULBP2, UMPS, UNC45B, UNC50, UNC79, UNCX, UPK3A, UQCC1, USF2, USH2A, USP2, USP22, USP33, USP44, USP53, USP54, UTS2, UXT, VAC14, VAMP1, VAMP5, VAMP8, VAPB, VAV3, VCAM1, VCAN, VCX3B, VEGFB, VEGFC, VEPH1, VHLL, VIRMA, VLDLR, VMA12, VPREB1, VPS25, VPS35, VPS35L, VPS37A, VPS53, VPS54, VSIG8, VSX2, VWA1, VWA5B1, VWCE, WASHC2C, WASHC4, WBP4, WDR20, WDR24, WDR25, WDR7, WDR83OS, WDR89, WDR91, WFDC12, WFDC2, WFDC8, WIPF2, WNT2, WNT8A, WRN, WRNIP1, WTAP, WWC1, XCL1, XCR1, XKR4, XKR5, YPEL3, YTHDC2, YTHDF3, YWHAE, ZBED1, ZBED2, ZBTB2, ZBTB24, ZBTB3, ZBTB37, ZBTB41, ZBTB8A, ZC2HC1A, ZC3H18, ZC3H6, ZCCHC7, ZDBF2, ZDHHC13, ZFAND3, ZFAND4, ZFP28, ZFP57, ZFPM2, ZFR2, ZFYVE16, ZGRF1, ZMAT5, ZMYM4, ZNF106, ZNF114, ZNF117, ZNF134, ZNF181, ZNF184, ZNF222, ZNF233, ZNF235, ZNF25, ZNF280A, ZNF280B, ZNF281, ZNF366, ZNF367, ZNF383, ZNF395, ZNF397, ZNF398, ZNF407, ZNF438, ZNF44, ZNF445, ZNF512B, ZNF517, ZNF521, ZNF524, ZNF543, ZNF558, ZNF561, ZNF574, ZNF576, ZNF579, ZNF582, ZNF584, ZNF595, ZNF607, ZNF610, ZNF611, ZNF613, ZNF614, ZNF621, ZNF624, ZNF639, ZNF668, ZNF669, ZNF700, ZNF704, ZNF708, ZNF71, ZNF710, ZNF711, ZNF714, ZNF718, ZNF771, ZNF774, ZNF775, ZNF776, ZNF782, ZNF783, ZNF785, ZNF83, ZNF830, ZNF839, ZNF93, ZNHIT1, ZP3, ZP4, ZSWIM4, ZSWIM8, ZWINT
